Paper: PMC3706991
Gene lists read by software from the paper's tables and supplementary files (Rummagene). Names were converted to human gene symbols, whatever the organism studied; row order is not kept.

Column: scrt206-S1.docx-0-primer
Caption: mixture consisted of 20 mM Tris–HCl (pH 8.4), 50 mM KCl, 5 mM MgCl2, **1**  Additional file 1a table presenting primer sequences for the RT-PCR  Click here for file
Genes (16): CD27 CD276 CD28 CD70 CD80 CD86 CTLA4 GAPDH ICOS ICOSLG TNFRSF4 TNFRSF8 TNFSF10 TNFSF14 TNFSF18 TNFSF8
